Paper: PMC9602046
Gene lists read by software from the paper's tables and supplementary files (Rummagene). Names were converted to human gene symbols, whatever the organism studied; row order is not kept.

Column: genes-13-01709.nxml--Gene
Caption: Details of variants identified as potentially functional are shown in **Table 3**  Genotypes and predicted outcomes of putatively functional variants in two genomic regions associated with cerebellar abiotrophy in Kelpie dogsPRR11SMG8GDPD1VMP1TUBD1intronic ZNF77.5ZNF778ZNF77.5LINGO3DOT1L
Genes (8): DOT1L, GDPD1, LINGO3, PRR11, SMG8, TUBD1, VMP1, ZNF778
